Paper: PMC5608295
Gene lists read by software from the paper's tables and supplementary files (Rummagene). Names were converted to human gene symbols, whatever the organism studied; row order is not kept.

Column: pone.0185062.s001.xlsx-Hoja1-GENE_SYMBOL
Caption: Focusing our analysis on cell adhesion molecules (**S1 Table**)  Cell adhesion category genes in DCM patients.Table shows gene expression levels and p-values of cell adhesion genes in DCM patients compared to CNT subjects CNT, control; DCM, dilated cardiomyopathy; FC, fold change.(XLSX)  Click here for additional data file
Genes (130): ACTN1 ACTN2 ACTN4 CADM1 CDH11 CDH13 CDH19 CDH2 CDH23 CDH24 CDH26 CDH5 CDH6 CDHR1 CIB1 CLDN11 CLDN12 CLDN15 CLDN23 CLDN5 CLDN9 CTNNA1 CTNNA2 CTNNA3 CTNNAL1 CTNNB1 CTNNBIP1 CTNNBL1 CTNND1 CTNND2 DSC1 DSC2 DSC3 DSG1 DSG2 DSG3 DSG4 DSP F11R FHOD1 GJA1 GJA3 GJA4 GJA5 GJC1 GJC2 GJC3 GJD3 ICAM1 ITGA1 ITGA10 ITGA11 ITGA2 ITGA2B ITGA3 ITGA4 ITGA5 ITGA6 ITGA7 ITGA8 ITGA9 ITGAE ITGAL ITGAM ITGAV ITGAX ITGB1 ITGB2 ITGB3 ITGB4 ITGB5 ITGB6 ITGB7 ITGBL1 JAM2 JAM3 JUP LIMS1 NCAM1 NECTIN1 NECTIN2 NECTIN3 OCLN PCDH1 PCDH12 PCDH15 PCDH17 PCDH18 PCDH19 PCDH20 PCDH7 PCDH9 PCDHB10 PCDHB13 PCDHB14 PCDHB15 PCDHB16 PCDHB4 PCDHB5 PCDHB6 PCDHB7 PCDHGA1 PCDHGA10 PCDHGA11 PCDHGA12 PCDHGA2 PCDHGA3 PCDHGA4 PCDHGA5 PCDHGA6 PCDHGA7 PCDHGA8 PCDHGA9 PCDHGB1 PCDHGB2 PCDHGB3 PCDHGB4 PCDHGB6 PCDHGB7 PCDHGC3 PCDHGC4 PCDHGC5 PKP1 PKP2 PKP3 PKP4 SELP TJP1 TJP2 VCL
